Gene lists read by software from the paper's tables and supplementary files (Rummagene). Names were converted to human gene symbols, whatever the organism studied; row order is not kept.

Genes (6): GAPDH, HSF1, HSPA1A, NPPA, NPPB, VEGFA
Column: JCMM-24-2178-s002.docx-0-Genes
Caption: VEGF, HIF‐1α, HSP70, HSF1, skeletal βMHC, BNP and ANP were amplified the primers (Table **S2**)  Click here for additional data file

Paper: PMC7011135
